Paper: PMC12176848
Gene lists read by software from the paper's tables and supplementary files (Rummagene). Names were converted to human gene symbols, whatever the organism studied; row order is not kept.

Column: Table1.docx-1-Gene
Genes (5): BCL2, ATG7, RB1CC1, FTH1, ATG5
